Paper: PMC8279464
Source: Rummagene, which extracts columns of genes from supplementary tables. Genes are given as human symbols even where the study used another organism, and not in the table's order.

Column: HEP4-5-1224-s001.xlsx-HATIM_KEGG_Pathway_Adipose-Abbreviation
Caption: duration of ART, exposure to AZT or d4T antiviral therapy, and batch effect (see **Supplementary Material**)  Supplementary Material  Click here for additional data file
Genes (76): ACAA1, ACADL, ACADM, ACOX1, ACOX2, ACOX3, ACSL1, ACSL3, ACSL4, ACSL5, ACSL6, ADIPOQ, ANGPTL4, APOA1, APOA2, APOA5, APOC3, CD36, CEBPB, CPT1A, CPT1B, CPT1C, CPT2, CYP27A1, CYP4A11, CYP7A1, CYP8B1, DBI, EHHADH, FABP1, FABP2, FABP3, FABP5, FABP6, FABP7, FADS2, FASN, GK, GK2, GLP1R, HMGCS2, ILK, INSR, LEP, LIPE, LPL, ME1, MMP1, NR1H3, OLR1, PCK1, PCK2, PDPK1, PLIN1, PLTP, PPARA, PPARD, PPARG, RXRA, RXRB, RXRG, SCD, SCD5, SCP2, SERPINE1, SLC27A1, SLC27A2, SLC27A4, SLC27A5, SLC27A6, SLC2A4, SORBS1, SREBF1, UBC, UCP1, VDR
